Paper: PMC10197718
Gene lists read by software from the paper's tables and supplementary files (Rummagene). Names were converted to human gene symbols, whatever the organism studied; row order is not kept.

Column: media-2.xlsx-TableS4-Unnamed_1
Caption: dataset used in this study with sample characteristics (i.e., case/control numbers) is provided in **Supplementary Table 1**
Genes (32): ADD3, CILP2, CTSF, DCLK3, FADS1, FADS3, FEN1, FLOT1, GLT8D1, GLYCTK, GNL3, HAPLN4, LMAN2L, LRRFIP2, LRTM2, MCHR1, NEK4, PACS1, PBRM1, PELI3, PGBD1, PLEC, PRSS16, RASGRP1, RIN1, TMEM258, TRANK1, TSSK6, WDR73, WDR82, XPNPEP3, ZSCAN9

Column: media-2.xlsx-TableS5-Unnamed_1
Caption: dataset used in this study with sample characteristics (i.e., case/control numbers) is provided in **Supplementary Table 1**
Genes (6): DHRS11, DPY19L2, KANSL1, MYO19, NSUN2, ZNF641
